Paper: PMC11185754 (part 3 of 5)
Gene lists read by software from the paper's tables and supplementary files (Rummagene). Names were converted to human gene symbols, whatever the organism studied; row order is not kept.

Column: media-1.xlsx-7_Huh7_Batch_SerumStarve-Symbol
Genes (1006): AAAS, AARS1, AASDHPPT, ABCA10, ABCB7, ABCD3, ABCF1, ABHD16A, ABHD4, ABHD5, ACAA1, ACAA2, ACACA, ACACB, ACAD10, ACAD11, ACAD8, ACAD9, ACADL, ACADM, ACADS, ACADSB, ACADVL, ACAT1, ACAT2, ACER1, ACHE, ACLY, ACOT1, ACOT11, ACOT12, ACOT13, ACOT2, ACOT4, ACOT6, ACOT7, ACOT8, ACOT9, ACOX1, ACOX2, ACOX3, ACOXL, ACP6, ACSBG1, ACSBG2, ACSF2, ACSF3, ACSL1, ACSL3, ACSL4, ACSL5, ACSL6, ACSM1, ACSM2A, ACSM2B, ACSM3, ACSM4, ACSM5, ACSS1, ACSS2, ACSS3, ACTG1, ACTR1A, ADAM30, ADIG, AFG3L2, AGK, AGPAT1, AGPAT2, AGPAT3, AGPAT4, AGPAT5, AHCY, AIFM2, AKAP1, AKT3, ALB, ALDH3B2, ALDOA, ALG10, ALG11, ALG9, ALOX15, AMY1B, ANXA11, ANXA2, ANXA2R, ANXA7, AP3M2, API5, APOA1, APOA2, APOA4, APOA5, APOB, APOBR, APOC1, APOC2, APOC3, APOC4, APOE, APOF, APOH, APOL1, APOM, APOO, APOOL, AQP7, ARF1, ARF4, ARF5, ARFGAP1, ARFGEF2, ARHGAP15, ARHGAP21, ARHGEF25, ARIH2, ARL1, ARL4D, ARL8A, ARMC5, ARPC3, ASB4, ASPDH, ATE1, ATG2A, ATG2B, ATP5F1B, ATP6V0C, ATP6V1B2, ATP6V1F, AUP1, AURKB, BAG2, BAG3, BAG5, BAMBI, BAX, BCAN, BCAP31, BCAS4, BEND3, BRD2, BRD4, BRIX1, BSCL2, BUB1B, C7, CACFD1, CALM1, CALR, CAPZA3, CASP14, CASQ1, CAV1, CAV2, CCDC28B, CCDC42, CCNQ, CCT3, CCT4, CD8B, CDAN1, CDC42, CDC73, CDK14, CDK5RAP3, CDK7, CDS1, CEBPA, CEL, CEP97, CETP, CFL1, CHEK1, CHGA, CHKA, CHKB, CHP1, CHPT1, CHST1, CIDEA, CIDEB, CIDEC, CKAP4, CLCC1, CLCF1, CLDN11, CLPTM1L, CMTR1, COASY, COL3A1, COPA, COPS3, COPS5, COX15, COX5A, COX6A1, COX7C, CPSF1, CPT1A, CPT1B, CPT1C, CRACR2A, CSK, CSNK1A1, CSTB, CTAGE1, CTDNEP1, CTDP1, CTDSPL2, CTNNBL1, CYB5R3, CYCS, CYP19A1, CYP3A5, DAD1, DAGLA, DAGLB, DBNDD2, DBR1, DCAF1, DCLRE1B, DCTN6, DDB1, DDI2, DDX39B, DDX49, DDX60L, DECR1, DECR2, DEFB123, DEFB131A, DEPDC5, DGAT1, DGAT2, DGKA, DGKB, DGKD, DGKE, DGKG, DGKH, DGKI, DGKQ, DGKZ, DHCR7, DHDDS, DHPS, DHRS1, DHRS3, DLST, DMAC1, DNAJC22, DNAJC9, DNASE2B, DOHH, DOK4, DRAM2, DRD4, DSP, DUSP7, DYNLT5, EBLN1, ECH1, ECHDC1, ECHDC2, ECHDC3, ECHS1, ECI1, ECI2, EDEM3, EEA1, EEF1A1, EHD1, EHHADH, EIF2B1, EIF6, ELMOD2, ELOB, ELOVL1, ELOVL2, ELOVL3, ELOVL4, ELOVL5, ELOVL6, ELOVL7, ELP1, ELP3, EMC3, EMC7, ENTR1, EP300, EPHX4, ETFA, ETFB, ETFDH, EXOC3, F2RL1, FAAH, FABP1, FABP12, FABP2, FABP3, FABP4, FABP5, FABP6, FABP7, FABP9, FADS1, FADS2, FADS3, FADS6, FAF2, FAM114A1, FAM177A1, FAR1, FAR2, FARS2, FARSA, FASN, FBXL2, FBXO16, FBXW7, FBXW9, FDFT1, FDPS, FDX1, FFAR1, FGF21, FIG4, FITM1, FITM2, FMO4, FNTB, FOLH1, FOXO1, FOXRED2, G0S2, GALNT12, GAPDH, GCC1, GDF9, GDPD1, GGA3, GIMAP2, GIMAP7, GJB2, GK, GK2, GK5, GMEB1, GNL3L, GOLGA7, GPAA1, GPAT2, GPAT4, GPIHBP1, GPN2, GPR22, GPSM2, GPX6, GSPT1, GTF2F2, GTPBP6, H1-10, H2AC14, H2BC1, H4C16, HACD2, HADH, HARS2, HAUS4, HAUS8, HBG2, HIGD1C, HILPDA, HLCS, HMGCR, HMGCS1, HMGCS2, HSD17B11, HSD17B12, HSD17B13, HSD17B4, HSD17B7, HSD3B7, HSDL1, HSP90AB1, HSPA4L, HSPA8, HTATIP2, HYI, ICOSLG, IL12RB2, IL17B, IL23R, IL26, IL32, IL37, IL4R, IMPDH2, ING2, INSIG2, INTS4, INTS6, INTS6L, INTS8, INTS9, IRAK1, JMJD4, JOSD2, JSRP1, JUP, KAT2B, KAT5, KATNA1, KATNAL2, KBTBD4, KDELR1, KDM2A, KIAA1328, KIF16B, KLHL18, KLHL2, KLHL25, KMT2D, KRT3, KRTAP13-3, LAS1L, LASP1, LCAT, LCN2, LDAF1, LDHA, LDLR, LIG3, LIPA, LIPC, LIPE, LIPF, LIPG, LIPH, LIPI, LIPJ, LIPK, LIPM, LIPN, LMLN, LOXL1, LPCAT1, LPCAT2, LPCAT3, LPCAT4, LPIN1, LPIN2, LPIN3, LPL, LRBA, LRRC28, LSM12, LSR, LSS, LYZ, LYZL4, MAD2L1, MAGEA4, MAGEC2, MAK16, MAP1B, MAPK1IP1L, MAPKAP1, MARS2, MASTL, MAT2A, MATN1, MBD3L3, MBOAT1, MBOAT2, MBOAT4, MBOAT7, MBTPS1, MBTPS2, MCAT, MECR, MED1, MED17, METTL17, METTL21A, METTL9, MFAP1, MFN2, MGLL, MICAL2, MIEF1, MIPEP, MIX23, MLX, MLXIP, MLYCD, MMUT, MOB4, MOGAT1, MOGAT2, MOGAT3, MPC1, MPC2, MRPL39, MRPL58, MRPS11, MSL1, MT1A, MTERF1, MTG2, MTPAP, MTTP, MVD, MVK, MYH1, MYL12A, MYO9B, NAA40, NANP, NAPA, NBAS, NBPF3, NCBP1, NCEH1, NCKAP1, NDE1, NDN, NDST4, NDUFA7, NDUFAF7, NDUFB10, NDUFB6, NDUFC2, NDUFV2, NFATC2IP, NFKBID, NGB, NHP2, NLE1, NLRC5, NOP58, NPC1, NPC1L1, NPC2, NPIPA7, NPIPA8, NPIPB3, NRAS, NSDHL, NSUN4, NUP153, NUP155, NUP88, NUS1, OARD1, OLAH, OLFML3, OPA1, OPA3, OR13C2, OR51F1, OR7G2, OSBP2, OSBPL5, OXA1L, OXR1, OXSM, PARD6B, PARK7, PARVG, PC, PCCA, PCCB, PCDH17, PCDHA1, PCTP, PCYT1A, PCYT1B, PCYT2, PDCD7, PDSS1, PDSS2, PECR, PEX13, PHB2, PHF13, PITPNB, PKMYT1, PLA1A, PLA2G10, PLA2G12A, PLA2G12B, PLA2G15, PLA2G1B, PLA2G2A, PLA2G2C, PLA2G2D, PLA2G2E, PLA2G2F, PLA2G3, PLA2G4A, PLA2G4B, PLA2G4C, PLA2G4D, PLA2G4E, PLA2G4F, PLA2G5, PLA2G6, PLA2G7, PLAAT2, PLAAT3, PLB1, PLCB1, PLCB2, PLCB3, PLCB4, PLCD1, PLCD3, PLCD4, PLCE1, PLCG1, PLCG2, PLCH1, PLCH2, PLCL1, PLCL2, PLCXD1, PLCXD2, PLCXD3, PLCZ1, PLD1, PLD2, PLD3, PLD4, PLD5, PLD6, PLIN1, PLIN2, PLIN3, PLIN4, PLIN5, PLK4, PLPPR5, PLTP, PNLIPRP1, PNLIPRP2, PNLIPRP3, PNO1, PNPLA1, PNPLA2, PNPLA3, PNPLA5, PNPLA7, PNPLA8, POLE2, POLG2, POLR1A, POLR1B, POLR1G, POLR2F, POLR2H, POLR2L, POLR3C, POP4, PPARA, PPARD, PPARG, PPIA, PPID, PPIL2, PPP1CA, PPP6C, PPWD1, PRDM10, PRDX1, PRDX2, PRKDC, PROK2, PROKR2, PRPF19, PRR11, PRR16, PSMA1, PSMA5, PSMA7, PSMB3, PSMB4, PSMB5, PSMB6, PSMC6, PSMD12, PSMD4, PSMD6, PSMD9, PSMG1, PTCH2, PTGFRN, PTGS2, PTK6, PTPA, PTPN23, PWP2, RAB10, RAB11A, RAB11B, RAB12, RAB13, RAB14, RAB15, RAB18, RAB1A, RAB1B, RAB21, RAB27A, RAB2A, RAB2B, RAB32, RAB33B, RAB34, RAB39A, RAB3B, RAB3D, RAB3GAP1, RAB3GAP2, RAB42, RAB43, RAB5A, RAB5B, RAB5C, RAB6A, RAB6B, RAB6C, RAB7A, RAB8A, RAB8B, RABL3, RAD23B, RALA, RAP1B, RAP1GAP2, RAP2C, RASGRP3, RBBP6, RBM39, RBP1, RCC1, RDH10, RDH11, REPIN1, RER1, RHOA, RHOG, RHOJ, RICTOR, RIGI, RNF103, RNF123, RNF139, RNF217, RNF222, RPA2, RPL11, RPL15, RPL17, RPL18, RPL18A, RPL23A, RPL3, RPL31, RPL35, RPL35A, RPL37, RPL6, RPL8, RPL9, RPLP0, RPLP1, RPLP2, RPS13, RPS14, RPS25, RPS9, RPTOR, RSAD2, RSL24D1, RSRC2, RTCB, SAMD9L, SBSPON, SC5D, SCAP, SCCPDH, SCD, SCD5, SCP2, SDHB, SDR16C5, SEC13, SEC22A, SELENOK, SELENOW, SERINC3, SET, SETD1A, SEZ6L2, SFN, SFPQ, SGF29, SH2D1A, SH3BGRL3, SH3GLB2, SHMT2, SHROOM1, SIGMAR1, SLC22A15, SLC22A5, SLC25A46, SLC25A5, SLC25A52, SLC27A1, SLC27A2, SLC27A3, SLC27A4, SLC27A5, SLC27A6, SLC35B1, SLC35B2, SLC38A11, SLC39A3, SLC39A7, SLC4A8, SLC6A9, SLCO2A1, SLX4IP, SMPD1, SMU1, SNAP23, SNAP29, SNU13, SNX14, SOAT1, SOAT2, SOBP, SOCS2, SOD3, SOX9, SP110, SPAG7, SPART, SPAST, SPC24, SPNS1, SPP2, SPRR3, SPTLC2, SQLE, SQSTM1, SREBF2, SRI, SRP72, SRSF7, SSB, SSR4, SSTR4, STAM, STAP1, STAR, STARD10, STARD13, STARD3, STARD4, STARD5, STARD6, STARD7, STARD8, STARD9, STK38L, STX1A, STXBP3, SUPT20H, SVOP, SYCP1, SYPL1, SYS1, TACC1, TADA1, TAF1, TAF2, TAGLN2, TANGO2, TAS2R4, TBC1D15, TBC1D25, TBC1D3G, TBC1D5, TCP10L, TECR, TECRL, TF, THOC6, THSD7A, TIFA, TIMM23, TIMM8B, TJP2, TLCD4, TLDC2, TM6SF2, TM7SF2, TMED9, TMEM114, TMEM139, TMEM14B, TMEM39A, TMEM41B, TMT1A, TMT1B, TMTC2, TNXB, TOMM7, TOPBP1, TPCN1, TPCN2, TPPP3, TPT1, TPX2, TRAF3IP3, TRAF6, TRAPPC3, TRAPPC8, TRIM17, TRIM21, TRIM73, TRIP12, TSNARE1, TSPAN1, TTF1, TTI1, TTPAL, TUBA1B, TUBA1C, TUBB, TUBB4B, TXN, TXNDC16, TXNRD3, U2AF1, UBA1, UBA52, UBAC2, UBALD2, UBE2B, UBE2D1, UBE2E1, UBE2G2, UBE2J2, UBE3C, UBR3, UBXN4, UGT1A8, UGT2B11, UNC93B1, UQCRB, UQCRQ, USP13, USP15, USP33, USP8, UTP15, UXT, VANGL2, VARS1, VAT1, VAT1L, VCP, VIM, VIRMA, VPS11, VPS13C, VPS25, VWA2, WAPL, WASHC3, WBP11, WDR43, WDR74, WDR75, WDR82, WIPI2, WWOX, XBP1, XDH, XPNPEP3, YIF1A, YKT6, YWHAQ, YWHAZ, ZC3HAV1, ZC3HAV1L, ZDHHC13, ZFYVE1, ZMYND19, ZW10

Column: media-1.xlsx-8_Huh7_Batch_GlucoseStarve-GeneID
Genes (1025): AAAS, AARS1, AASDHPPT, ABCA10, ABCB7, ABCD3, ABCF1, ABHD16A, ABHD17B, ABHD4, ABHD5, ACAA1, ACAA2, ACACB, ACAD10, ACAD11, ACAD8, ACAD9, ACADL, ACADM, ACADS, ACADSB, ACADVL, ACAT1, ACAT2, ACER1, ACHE, ACLY, ACOT1, ACOT11, ACOT12, ACOT13, ACOT2, ACOT4, ACOT6, ACOT7, ACOT8, ACOT9, ACOX1, ACOX2, ACOX3, ACOXL, ACP6, ACSBG1, ACSBG2, ACSF2, ACSF3, ACSL1, ACSL3, ACSL4, ACSL5, ACSL6, ACSM1, ACSM2A, ACSM2B, ACSM3, ACSM4, ACSM5, ACSS1, ACSS2, ACSS3, ACTG1, ACTR1A, ADAM30, ADIG, AGBL2, AGK, AGPAT1, AGPAT2, AGPAT3, AGPAT4, AGPAT5, AHCY, AIFM2, AKAP1, AKT3, ALB, ALDH3B2, ALDOA, ALG10, ALG10B, ALOX15, AMY1B, ANXA11, ANXA2, ANXA2R, ANXA7, AP3M2, APAF1, APOA1, APOA2, APOA4, APOA5, APOB, APOBR, APOC1, APOC2, APOC3, APOC4, APOE, APOF, APOH, APOL1, APOM, APOO, APOOL, AQP7, ARF1, ARF4, ARF5, ARFGAP1, ARFGEF2, ARHGAP15, ARHGAP21, ARHGEF25, ARIH2, ARL1, ARL4D, ARL8A, ARMC5, ARMH1, ARPC3, ASPDH, ATG2A, ATG2B, ATP2C1, ATP5F1B, ATP5PO, ATP6V0A1, ATP6V0C, ATP6V1B2, ATP6V1F, ATR, AUP1, AURKB, AZGP1, BAG2, BAG3, BAG5, BAX, BCAN, BCAP31, BCAS4, BCL2L14, BEND3, BLMH, BRAT1, BRD2, BRD4, BRIX1, BSCL2, BUB1B, C11orf96, C18orf21, C18orf32, C1GALT1C1, C1RL, C7, CACFD1, CALM1, CALR, CAPZA3, CASP14, CASP8, CASQ1, CAV1, CAV2, CCDC28B, CCDC32, CCDC42, CCT3, CCT4, CD36, CDAN1, CDC42, CDC73, CDK1, CDK14, CDK5RAP3, CDK7, CDS1, CEBPA, CEL, CEP97, CETP, CFAP276, CFL1, CHEK1, CHKA, CHKB, CHMP4C, CHP1, CHPT1, CHST1, CIDEA, CIDEB, CIDEC, CKAP4, CLCC1, CLCF1, CLDN11, CLEC6A, CLPTM1L, CMTR1, CNOT4, COASY, COL3A1, COPA, COPS3, COPS5, COX5A, COX6A1, COX7C, CPSF1, CPT1A, CPT1B, CPT1C, CPTP, CRACR2A, CSNK1A1, CSTB, CTAGE1, CTDNEP1, CTDP1, CTDSPL2, CTNNBL1, CYB5R3, CYCS, CYP19A1, CYP51A1, DAD1, DAGLA, DAGLB, DBNDD2, DCAF1, DCLRE1B, DCTN6, DDB1, DDI2, DDX39B, DDX49, DDX60L, DECR1, DECR2, DEFB131A, DEPDC5, DGAT1, DGAT2, DGKA, DGKB, DGKD, DGKE, DGKG, DGKH, DGKI, DGKQ, DGKZ, DHCR7, DHDDS, DHPS, DHRS1, DHRS3, DLAT, DMAC1, DNAJC22, DNAJC9, DNASE2B, DOK4, DPP3, DRAM2, DRD4, DSP, DUSP7, DYNLT5, EBLN1, ECH1, ECHDC1, ECHDC2, ECHDC3, ECHS1, ECI1, ECI2, EEF1A1, EFCAB14, EFL1, EHD1, EHHADH, EIF2B1, EIF6, ELMOD2, ELOB, ELOVL1, ELOVL2, ELOVL3, ELOVL4, ELOVL5, ELOVL6, ELOVL7, ELP1, ELP3, EMC3, ENTR1, EP300, EPHX4, ETFA, ETFB, ETFDH, EXOC3, EXT1, FABP1, FABP12, FABP2, FABP3, FABP4, FABP6, FABP7, FABP9, FADS1, FADS2, FADS3, FADS6, FAF2, FAM114A1, FAM177A1, FAR1, FAR2, FARS2, FARSA, FASN, FBXL2, FBXW9, FDFT1, FDPS, FDX1, FFAR1, FGF21, FIG4, FITM1, FITM2, FMO4, FNTB, FOLH1, FOXO1, FOXRED2, FRRS1, G0S2, GAL3ST3, GAPDH, GATD3, GDF5, GDF9, GDPD1, GGA3, GIMAP2, GIMAP7, GJB2, GK, GK2, GK5, GMEB1, GNG3, GNL3L, GPAT2, GPAT3, GPAT4, GPN2, GPR22, GPSM2, GPX6, GSPT1, GTF2F2, GTPBP6, H1-10, H2BC1, H2BC4, H4C16, HACD2, HACD3, HADH, HARS2, HAUS4, HAUS8, HBG2, HDAC2, HIGD1C, HILPDA, HLCS, HMGCR, HMGCS1, HMGCS2, HNRNPM, HSD17B11, HSD17B12, HSD17B13, HSD17B4, HSD17B7, HSD3B7, HSDL1, HSP90AB1, HSPA4L, HSPA8, HTATIP2, ICOSLG, IFTAP, IL12RB2, IL17B, IL23R, IL26, IL32, IL4R, IMPDH2, ING2, INSIG2, INTS4, INTS6, INTS6L, INTS8, INTS9, IRAK1, IRF2BP2, ITCH, JMJD4, JOSD2, JSRP1, JUP, KANSL1, KAT2B, KAT5, KATNA1, KATNAL2, KCMF1, KDELR1, KDM2A, KIAA1328, KIF16B, KLHL18, KLHL2, KLHL25, KMT2D, KRT3, KRTAP13-3, LAGE3, LAS1L, LASP1, LCAT, LCN2, LDAF1, LDAH, LDHA, LDLR, LIG3, LIPA, LIPC, LIPE, LIPF, LIPG, LIPH, LIPI, LIPJ, LIPK, LIPM, LIPN, LMLN, LORICRIN, LPCAT1, LPCAT2, LPCAT3, LPCAT4, LPIN1, LPIN2, LPIN3, LPL, LRRC19, LRRC28, LSM12, LSR, LSS, LYZ, LYZL4, MAD2L1, MAGEA4, MAGEC2, MAIP1, MAK16, MAP1B, MAPK1IP1L, MAPKAP1, MARCHF6, MARS2, MASTL, MAT2A, MATN1, MBD3L3, MBOAT1, MBOAT2, MBOAT4, MBOAT7, MBTPS1, MBTPS2, MCAT, MECR, MED1, MED17, METTL17, METTL21A, METTL9, MFAP1, MFN2, MGLL, MICAL2, MIEF1, MIX23, MLX, MLXIP, MLYCD, MMP14, MMUT, MOB4, MOGAT1, MOGAT2, MOGAT3, MON2, MPC1, MPC2, MRPL39, MRPL58, MRPS11, MSL1, MSL2, MT1A, MTBP, MTERF1, MTNAP1, MTO1, MTPAP, MTRFR, MTTP, MVD, MVK, MYH1, MYL12A, MYLIP, MYO9B, NAA15, NAA40, NAPA, NBAS, NBPF3, NCBP1, NCEH1, NCKAP1, NDE1, NDN, NDUFA8, NDUFAF7, NDUFB10, NDUFB6, NDUFC1, NDUFC2, NDUFS6, NDUFV2, NFATC2IP, NFKBID, NFYB, NGB, NHP2, NLE1, NOP58, NPC1, NPC1L1, NPC2, NPIPA8, NPIPA9, NRAS, NSDHL, NSUN4, NUP153, NUP155, NUP88, NUS1, OARD1, OLAH, OLFML3, OPA1, OPA3, OR4A47, OR7G2, OSBP2, OSBPL11, OSBPL5, OSBPL9, OXA1L, OXR1, OXSM, PAFAH1B1, PARD3, PARD6B, PARK7, PARVG, PC, PCCA, PCCB, PCDH17, PCDHA1, PCTP, PCYT1A, PCYT1B, PCYT2, PDSS1, PDSS2, PECR, PEX13, PGAP3, PGM3, PHF13, PITPNB, PKMYT1, PLA1A, PLA2G10, PLA2G12A, PLA2G12B, PLA2G15, PLA2G1B, PLA2G2A, PLA2G2C, PLA2G2D, PLA2G2E, PLA2G2F, PLA2G3, PLA2G4A, PLA2G4B, PLA2G4C, PLA2G4D, PLA2G4E, PLA2G4F, PLA2G5, PLA2G6, PLA2G7, PLAAT3, PLB1, PLCB1, PLCB2, PLCB3, PLCB4, PLCD1, PLCD3, PLCD4, PLCE1, PLCG1, PLCG2, PLCH1, PLCH2, PLCL1, PLCL2, PLCXD1, PLCXD2, PLCXD3, PLCZ1, PLD1, PLD2, PLD3, PLD4, PLD5, PLD6, PLIN1, PLIN2, PLIN3, PLIN4, PLIN5, PLK4, PLTP, PMM2, PNLIPRP1, PNLIPRP3, PNO1, PNPLA1, PNPLA2, PNPLA3, PNPLA5, PNPLA7, PNPLA8, POLE2, POLG2, POLR1A, POLR1B, POLR1G, POLR2F, POLR2L, POLR3C, POP4, PPARA, PPARD, PPARG, PPID, PPIL2, PPP1CA, PPP6C, PPWD1, PRDM10, PRDX1, PRKCI, PRKDC, PROK2, PRPF19, PRPF40A, PRR11, PRR14, PRR16, PSMA5, PSMA7, PSMB4, PSMB5, PSMC3IP, PSMC6, PSMD12, PSMD4, PSMD6, PSMD9, PSMG1, PTCH2, PTGFRN, PTGS2, PTK6, PTPA, PTPN23, PWP2, QRSL1, RAB10, RAB11A, RAB11B, RAB12, RAB13, RAB14, RAB15, RAB18, RAB1A, RAB1B, RAB21, RAB27A, RAB2A, RAB2B, RAB32, RAB33B, RAB34, RAB39A, RAB3B, RAB3D, RAB3GAP1, RAB3GAP2, RAB42, RAB43, RAB5A, RAB5B, RAB5C, RAB6A, RAB6B, RAB7A, RAB8A, RAB8B, RABL3, RAD23B, RALA, RAP1B, RAP1GAP2, RAP2C, RASGRP3, RBBP6, RBM39, RBP1, RCC1, RDH10, RDH11, REPIN1, RHOA, RHOG, RICTOR, RIGI, RNF217, RNF222, RPA2, RPL11, RPL15, RPL17, RPL18, RPL18A, RPL23A, RPL3, RPL31, RPL35, RPL35A, RPL37, RPL6, RPL7, RPL8, RPL9, RPLP0, RPLP1, RPLP2, RPS13, RPS14, RPS25, RPS9, RPTOR, RSAD2, RSL24D1, RTCB, SAMD9L, SARS1, SBSPON, SC5D, SCAP, SCCPDH, SCD, SCD5, SCP2, SDHB, SDR16C5, SEC13, SEC22A, SELENOK, SERINC3, SET, SETD1A, SETD1B, SEZ6L2, SF3A3, SFN, SFPQ, SGF29, SH2B2, SH2D1A, SH3BGRL3, SHMT2, SHROOM1, SIGMAR1, SLC22A5, SLC25A1, SLC25A5, SLC27A1, SLC27A2, SLC27A3, SLC27A4, SLC27A5, SLC27A6, SLC35B1, SLC38A11, SLC39A3, SLC39A9, SLC3A2, SLC4A8, SLC6A9, SLCO2A1, SLX4IP, SMG6, SMPD1, SMU1, SNAP23, SNAP29, SNU13, SNX14, SOAT1, SOAT2, SOBP, SOCS2, SOD3, SOX9, SP110, SPAG7, SPART, SPAST, SPC24, SPNS1, SPOUT1, SPP2, SPRR3, SPTLC2, SQLE, SQSTM1, SRI, SRP72, SRRD, SRSF7, SSB, SSR4, SSTR4, STAP1, STAR, STARD10, STARD13, STARD3, STARD4, STARD5, STARD6, STARD7, STARD8, STARD9, STK38L, STX1A, STXBP3, SUPT20H, SVOP, SYCP1, SYPL1, TACC1, TADA1, TAF1, TAF2, TAGLN2, TANGO2, TBC1D15, TBC1D5, TCP10L, TECR, TECRL, THOC6, THSD7A, TIMM29, TIMM8B, TJP2, TLCD4, TM7SF2, TMED9, TMEM114, TMEM126B, TMEM132A, TMEM139, TMEM14B, TMEM164, TMEM165, TMEM263, TMEM39A, TMPRSS11A, TMT1A, TMT1B, TMTC2, TNXB, TOMM7, TOP6BL, TOPBP1, TP53RK, TPCN1, TPCN2, TPPP3, TPT1, TPX2, TRAF3IP3, TRAF6, TRAPPC3, TRAPPC8, TRIM17, TRIM21, TRIM73, TRIM74, TRIP12, TSNARE1, TSPAN1, TTF1, TTPAL, TUBA1B, TUBA1C, TUBB, TUBB4B, TXN, TXNDC16, TXNRD3, U2AF1, UBA1, UBA52, UBA6, UBAC2, UBE2B, UBE2D1, UBE2E1, UBE2G2, UBE2J2, UBR3, UBXN4, UGCG, UGT1A1, UGT2B11, UGT3A1, UNC93B1, UQCC3, UQCRQ, USP13, USP31, USP33, USP8, UTP15, UXT, VANGL2, VARS1, VAT1L, VCP, VIM, VPS11, VPS13C, VPS25, VPS35, VPS54, VWA2, WAPL, WASHC3, WBP11, WDR43, WDR74, WDR75, WDR82, WIPI2, WWOX, XBP1, XDH, XPNPEP3, YKT6, YWHAQ, YWHAZ, ZBTB17, ZC3HAV1, ZC3HAV1L, ZDHHC13, ZFYVE1, ZMYND19, ZNG1C, ZNHIT1, ZW10

Column: media-1.xlsx-8_Huh7_Batch_GlucoseStarve-Symbol
Genes (1018): AAAS, AARS1, AASDHPPT, ABCA10, ABCB7, ABCD3, ABCF1, ABHD16A, ABHD17B, ABHD4, ABHD5, ACAA1, ACAA2, ACACA, ACACB, ACAD10, ACAD11, ACAD8, ACAD9, ACADL, ACADM, ACADS, ACADSB, ACADVL, ACAT1, ACAT2, ACER1, ACHE, ACLY, ACOT1, ACOT11, ACOT12, ACOT13, ACOT2, ACOT4, ACOT6, ACOT7, ACOT8, ACOT9, ACOX1, ACOX2, ACOX3, ACOXL, ACP6, ACSBG1, ACSBG2, ACSF2, ACSF3, ACSL1, ACSL3, ACSL4, ACSL5, ACSL6, ACSM1, ACSM2A, ACSM2B, ACSM3, ACSM4, ACSM5, ACSS1, ACSS2, ACSS3, ACTG1, ACTR1A, ADAM30, ADIG, AGBL2, AGK, AGPAT1, AGPAT2, AGPAT3, AGPAT4, AGPAT5, AHCY, AIFM2, AKAP1, AKT3, ALB, ALDH3B2, ALDOA, ALG10, ALG10B, ALG9, ALOX15, AMY1B, ANXA11, ANXA2, ANXA2R, ANXA7, AP3M2, APAF1, APOA1, APOA2, APOA4, APOA5, APOB, APOBR, APOC1, APOC2, APOC3, APOC4, APOE, APOF, APOH, APOL1, APOM, APOO, APOOL, AQP7, ARF1, ARF4, ARF5, ARFGAP1, ARFGEF2, ARHGAP15, ARHGAP21, ARHGEF25, ARIH2, ARL1, ARL4D, ARL8A, ARMC5, ARPC3, ASPDH, ATG2A, ATG2B, ATP2C1, ATP5F1B, ATP5PO, ATP6V0A1, ATP6V0C, ATP6V1B2, ATP6V1F, ATR, AUP1, AURKB, AZGP1, BAG2, BAG3, BAG5, BAX, BCAN, BCAP31, BCAS4, BCL2L14, BEND3, BLMH, BRAT1, BRD2, BRD4, BRIX1, BSCL2, BUB1B, C1GALT1C1, C1RL, C7, CACFD1, CALM1, CALR, CAPZA3, CASP14, CASP8, CASQ1, CAV1, CAV2, CCDC28B, CCDC42, CCNQ, CCT3, CCT4, CD36, CDAN1, CDC42, CDC73, CDK1, CDK14, CDK5RAP3, CDK7, CDS1, CEBPA, CEL, CEP97, CETP, CFL1, CHEK1, CHKA, CHKB, CHMP4C, CHP1, CHPT1, CHST1, CIDEA, CIDEB, CIDEC, CKAP4, CLCC1, CLCF1, CLDN11, CLEC6A, CLPTM1L, CMTR1, CNOT4, COASY, COL3A1, COPA, COPS3, COPS5, COX5A, COX6A1, COX7C, CPSF1, CPT1A, CPT1B, CPT1C, CPTP, CRACR2A, CSNK1A1, CSTB, CTAGE1, CTDNEP1, CTDP1, CTDSPL2, CTNNBL1, CYB5R3, CYCS, CYP19A1, CYP51A1, DAD1, DAGLA, DAGLB, DBNDD2, DCAF1, DCLRE1B, DCTN6, DDB1, DDI2, DDX39B, DDX49, DDX60L, DECR1, DECR2, DEFB131A, DEPDC5, DGAT1, DGAT2, DGKA, DGKB, DGKD, DGKE, DGKG, DGKH, DGKI, DGKQ, DGKZ, DHCR7, DHDDS, DHPS, DHRS1, DHRS3, DLAT, DMAC1, DNAJC22, DNAJC9, DNASE2B, DOK4, DPP3, DRAM2, DRD4, DSP, DUSP7, DYNLT5, EBLN1, ECH1, ECHDC1, ECHDC2, ECHDC3, ECHS1, ECI1, ECI2, EEF1A1, EFCAB14, EHD1, EHHADH, EIF2B1, EIF6, ELMOD2, ELOB, ELOVL1, ELOVL2, ELOVL3, ELOVL4, ELOVL5, ELOVL6, ELOVL7, ELP1, ELP3, EMC3, ENTR1, EP300, EPHX4, ETFA, ETFB, ETFDH, EXOC3, EXT1, FABP1, FABP12, FABP2, FABP3, FABP4, FABP6, FABP7, FABP9, FADS1, FADS2, FADS3, FADS6, FAF2, FAM114A1, FAM177A1, FAR1, FAR2, FARS2, FARSA, FASN, FBXL2, FBXW9, FDFT1, FDPS, FDX1, FFAR1, FGF21, FIG4, FITM1, FITM2, FMO4, FNTB, FOLH1, FOXO1, FOXRED2, FRRS1, G0S2, GAL3ST3, GAPDH, GDF5, GDF9, GDPD1, GGA3, GIMAP2, GIMAP7, GJB2, GK, GK2, GK5, GMEB1, GNG3, GNL3L, GPAT2, GPAT4, GPIHBP1, GPN2, GPR22, GPSM2, GPX6, GSPT1, GTF2F2, GTPBP6, H1-10, H2AC14, H2BC1, H4C16, HACD2, HACD3, HADH, HARS2, HAUS4, HAUS8, HBG2, HDAC2, HIGD1C, HILPDA, HLCS, HMGCR, HMGCS1, HMGCS2, HNRNPM, HSD17B11, HSD17B12, HSD17B13, HSD17B4, HSD17B7, HSD3B7, HSDL1, HSP90AB1, HSPA4L, HSPA8, HTATIP2, ICOSLG, IL12RB2, IL17B, IL23R, IL26, IL32, IL4R, IMPDH2, ING2, INSIG2, INTS4, INTS6, INTS6L, INTS8, INTS9, IRAK1, IRF2BP2, ITCH, JMJD4, JOSD2, JSRP1, JUP, KANSL1, KAT2B, KAT5, KATNA1, KATNAL2, KBTBD4, KCMF1, KDELR1, KDM2A, KIAA1328, KIF16B, KLHL18, KLHL2, KLHL25, KMT2D, KRT3, KRTAP13-3, LAGE3, LAS1L, LASP1, LCAT, LCN2, LDAF1, LDHA, LDLR, LIG3, LIPA, LIPC, LIPE, LIPF, LIPG, LIPH, LIPI, LIPJ, LIPK, LIPM, LIPN, LMLN, LPCAT1, LPCAT2, LPCAT3, LPCAT4, LPIN1, LPIN2, LPIN3, LPL, LRRC19, LRRC28, LSM12, LSR, LSS, LYZ, LYZL4, MAD2L1, MAGEA4, MAGEC2, MAK16, MAP1B, MAPK1IP1L, MAPKAP1, MARS2, MASTL, MAT2A, MATN1, MBD3L3, MBOAT1, MBOAT2, MBOAT4, MBOAT7, MBTPS1, MBTPS2, MCAT, MECR, MED1, MED17, METTL17, METTL21A, METTL9, MFAP1, MFN2, MGLL, MICAL2, MIEF1, MIX23, MLX, MLXIP, MLYCD, MMP14, MMUT, MOB4, MOGAT1, MOGAT2, MOGAT3, MON2, MPC1, MPC2, MRPL39, MRPL58, MRPS11, MSL1, MSL2, MT1A, MTBP, MTERF1, MTO1, MTPAP, MTTP, MVD, MVK, MYH1, MYL12A, MYLIP, MYO9B, NAA15, NAA40, NAPA, NBAS, NBPF15, NBPF3, NCBP1, NCEH1, NCKAP1, NDE1, NDN, NDUFA7, NDUFA8, NDUFAF7, NDUFB10, NDUFB6, NDUFC1, NDUFC2, NDUFS6, NDUFV2, NFATC2IP, NFKBID, NFYB, NGB, NHP2, NLE1, NOP58, NPC1, NPC1L1, NPC2, NPIPA7, NPIPA8, NPIPB3, NRAS, NSDHL, NSUN4, NUP153, NUP155, NUP88, NUS1, OARD1, OLAH, OLFML3, OPA1, OPA3, OR13C2, OR4A47, OR51F1, OR7G2, OSBP2, OSBPL11, OSBPL5, OSBPL9, OXA1L, OXR1, OXSM, PAFAH1B1, PARD3, PARD6B, PARK7, PARVG, PC, PCCA, PCCB, PCDH17, PCDHA1, PCTP, PCYT1A, PCYT1B, PCYT2, PDSS1, PDSS2, PECR, PEX13, PGAP3, PGM3, PHF13, PITPNB, PKMYT1, PLA1A, PLA2G10, PLA2G12A, PLA2G12B, PLA2G15, PLA2G1B, PLA2G2A, PLA2G2C, PLA2G2D, PLA2G2E, PLA2G2F, PLA2G3, PLA2G4A, PLA2G4B, PLA2G4C, PLA2G4D, PLA2G4E, PLA2G4F, PLA2G5, PLA2G6, PLA2G7, PLAAT3, PLB1, PLCB1, PLCB2, PLCB3, PLCB4, PLCD1, PLCD3, PLCD4, PLCE1, PLCG1, PLCG2, PLCH1, PLCH2, PLCL1, PLCL2, PLCXD1, PLCXD2, PLCXD3, PLCZ1, PLD1, PLD2, PLD3, PLD4, PLD5, PLD6, PLIN1, PLIN2, PLIN3, PLIN4, PLIN5, PLK4, PLTP, PMM2, PNLIPRP1, PNLIPRP2, PNLIPRP3, PNO1, PNPLA1, PNPLA2, PNPLA3, PNPLA5, PNPLA7, PNPLA8, POLE2, POLG2, POLR1A, POLR1B, POLR1G, POLR2F, POLR2L, POLR3C, POP4, PPARA, PPARD, PPARG, PPID, PPIL2, PPP1CA, PPP6C, PPWD1, PRDM10, PRDX1, PRKCI, PRKDC, PROK2, PRPF19, PRPF40A, PRR11, PRR14, PRR16, PSMA1, PSMA5, PSMA7, PSMB3, PSMB4, PSMB5, PSMC3IP, PSMC6, PSMD12, PSMD4, PSMD6, PSMD9, PSMG1, PTCH2, PTGFRN, PTGS2, PTK6, PTPA, PTPN23, PWP2, QRSL1, RAB10, RAB11A, RAB11B, RAB12, RAB13, RAB14, RAB15, RAB18, RAB1A, RAB1B, RAB21, RAB27A, RAB2A, RAB2B, RAB32, RAB33B, RAB34, RAB39A, RAB3B, RAB3D, RAB3GAP1, RAB3GAP2, RAB42, RAB43, RAB5A, RAB5B, RAB5C, RAB6A, RAB6B, RAB7A, RAB8A, RAB8B, RABL3, RAD23B, RALA, RAP1B, RAP1GAP2, RAP2C, RASGRP3, RBBP6, RBM39, RBP1, RCC1, RDH10, RDH11, REPIN1, RHOA, RHOG, RICTOR, RIGI, RNF217, RNF222, RPA2, RPL11, RPL15, RPL17, RPL18, RPL18A, RPL23A, RPL3, RPL31, RPL35, RPL35A, RPL37, RPL6, RPL7, RPL8, RPL9, RPLP0, RPLP1, RPLP2, RPS13, RPS14, RPS25, RPS9, RPTOR, RSAD2, RSL24D1, RTCB, SAMD9L, SBSPON, SC5D, SCAP, SCCPDH, SCD, SCD5, SCP2, SDHB, SDR16C5, SEC13, SEC22A, SELENOK, SERINC3, SET, SETD1A, SETD1B, SEZ6L2, SF3A3, SFN, SFPQ, SGF29, SH2B2, SH2D1A, SH3BGRL3, SHMT2, SHROOM1, SIGMAR1, SLC22A5, SLC25A1, SLC25A5, SLC27A1, SLC27A2, SLC27A3, SLC27A4, SLC27A5, SLC27A6, SLC35B1, SLC38A11, SLC39A3, SLC39A9, SLC3A2, SLC4A8, SLC6A9, SLCO2A1, SLX4IP, SMG6, SMPD1, SMU1, SNAP23, SNAP29, SNU13, SNX14, SOAT1, SOAT2, SOBP, SOCS2, SOD3, SOX9, SP110, SPAG7, SPART, SPAST, SPC24, SPNS1, SPP2, SPRR3, SPTLC2, SQLE, SQSTM1, SRGAP2, SRI, SRP72, SRRD, SRSF7, SSB, SSR4, SSTR4, STAP1, STAR, STARD10, STARD13, STARD3, STARD4, STARD5, STARD6, STARD7, STARD8, STARD9, STK38L, STX1A, STXBP3, SUPT20H, SVOP, SYCP1, SYPL1, TACC1, TADA1, TAF1, TAF2, TAGLN2, TANGO2, TBC1D15, TBC1D5, TCP10L, TECR, TECRL, THOC6, THSD7A, TIMM23, TIMM8B, TJP2, TLCD4, TM7SF2, TMED9, TMEM114, TMEM126B, TMEM132A, TMEM139, TMEM14B, TMEM164, TMEM165, TMEM39A, TMPRSS11A, TMT1A, TMT1B, TMTC2, TNXB, TOMM7, TOPBP1, TP53RK, TPCN1, TPCN2, TPPP3, TPT1, TPX2, TRAF3IP3, TRAF6, TRAPPC3, TRAPPC8, TRIM17, TRIM21, TRIM73, TRIM74, TRIP12, TSNARE1, TSPAN1, TSPAN7, TTF1, TTPAL, TUBA1B, TUBA1C, TUBB, TUBB4B, TXN, TXNDC16, TXNRD3, U2AF1, UBA1, UBA52, UBA6, UBAC2, UBE2B, UBE2D1, UBE2E1, UBE2G2, UBE2J2, UBR3, UBXN4, UGCG, UGT1A8, UGT2B11, UGT3A1, UNC93B1, UQCRQ, USP13, USP31, USP33, USP8, UTP15, UXT, VANGL2, VARS1, VAT1L, VCP, VIM, VPS11, VPS13C, VPS25, VPS35, VPS54, VWA2, WAPL, WASHC3, WBP11, WDR43, WDR74, WDR75, WDR82, WIPI2, WWOX, XBP1, XDH, XPNPEP3, YKT6, YWHAQ, YWHAZ, ZBTB17, ZC3HAV1, ZC3HAV1L, ZDHHC13, ZFYVE1, ZMYND19, ZNHIT1, ZW10
